Paper: PMC11484699
Gene lists read by software from the paper's tables and supplementary files (Rummagene). Names were converted to human gene symbols, whatever the organism studied; row order is not kept.

Column: 41598_2024_75776_MOESM1_ESM.docx-0-Gene
Genes (16): ACTB ANGPT1 ANGPT2 BAX CD274 CXCL10 EGF FGF2 GSDMD HGF ICAM1 IDO1 IL10 IL6 TNFAIP6 VEGFA
